Source: Rummagene, which extracts columns of genes from supplementary tables. Genes are given as human symbols even where the study used another organism, and not in the table's order.

Genes (12): CCL2, CCL4, CXCL8, ICAM1, IL10, IL1B, IL4, IL6, MMP9, TGFB1, TNF, TREM1
Column: v1.xml-Table_2-Gene

Paper: PMC8222109
